Source: Rummagene, which extracts columns of genes from supplementary tables. Genes are given as human symbols even where the study used another organism, and not in the table's order.

Genes (6): DHDDS, MAK, RHO, RPGR, USH2A, WDR19
Column: i1552-5783-60-7-2551.nxml--Gene
Caption: Data from patients with RP (n = 20, aged 18–58, **Table 1**)  Clinical Characteristics of RP Patients Used in Training Random Forest AlgorithmRPGR ORF15unk.WDR19RPGRUSH2ARHODHDDSMAK

Paper: PMC6586080
